Paper: PMC9244159
Gene lists read by software from the paper's tables and supplementary files (Rummagene). Names were converted to human gene symbols, whatever the organism studied; row order is not kept.

Column: 41431_2022_1136_MOESM1_ESM.xlsx-Table_S1-Unnamed_1
Caption: Odds ratios (ORs) associated with various COVID-**1**  Supplementary table 1
Genes (42): ABO ACE2 ACSL6 ATP11A BCL11A CCHCR1 CYBB DPP9 EFNA4 ELF5 FBRSL1 FUT2 GRM5 HLA-C HLA-DPB1 HLA-DRB1 HLA-G IFNA10 IFNAR1 IFNAR2 IL10RB IRF3 IRF7 KANSL1 MUC5B NOTCH4 NR1H2 NXPE2 PLSCR1 RGMA SFTPD SLC22A31 SOCS1 TBK1 THBS3 TICAM1 TLR3 TRIM46 TYK2 UNC93B1 XIAP ZGLP1
